Paper: PMC3525274
Gene lists read by software from the paper's tables and supplementary files (Rummagene). Names were converted to human gene symbols, whatever the organism studied; row order is not kept.

Column: 1479-7364-3-2-121.pdf-0-ADH1A
Genes (5): ADH1B ADH1C ADH4 ALDH1A1 ALDH2

Column: 1479-7364-3-2-121.nxml--Gene
Caption: The genes of the human ADH family cluster in a region of chromosome 4q2**1**  Human ADH and ALDH family members involved in the metabolism of ethanolADH1AADH1BADH1CADH2ADH3ADH4ALDH1A1ALDH2
Genes (6): ADH1A ADH1B ADH1C ADH4 ALDH1A1 ALDH2
